Gene lists read by software from the paper's tables and supplementary files (Rummagene). Names were converted to human gene symbols, whatever the organism studied; row order is not kept.

Genes (5): CALR, MGAM, MTR, NDP, TFF2
Column: 41598_2022_5160_MOESM2_ESM.xlsx-TableS1-State
Caption: the genome-wide diversity of manioc varieties from different Brazilian biomes (Fig. 1, Supplementary Table **S1**)  Supplementary Information 2

Paper: PMC8786832
